Gene lists read by software from the paper's tables and supplementary files (Rummagene). Names were converted to human gene symbols, whatever the organism studied; row order is not kept.

Genes (13): CTSL, CTSB, CHMP4B, MLKL, DNM1L, CTSD, CTSZ, RIPK3, NDE1, PPIF, SLC25A4, VCP, CTSS
Column: 41467_2026_78079_MOESM8_ESM.xlsx-Supplementary_Data_6b-Unnamed_1

Genes (5): MCM7, MCM2, MCM6, MCM3, MSH5
Column: 41467_2026_78079_MOESM8_ESM.xlsx-Supplementary_Data_6e-Unnamed_1

Paper: PMC13710752
